Paper: PMC11875191 (part 1 of 2)
Source: Rummagene, which extracts columns of genes from supplementary tables. Genes are given as human symbols even where the study used another organism, and not in the table's order.

Column: mmc4.xlsx-EC2366vsEC3003_Enrich_proteins-Tag
Genes (1761): TRIM22 MRPL13 TAOK1 GANAB CPD CARD10 MVD IGFBP3 KRT9 COIL VMA22 PRCP ITIH2 SH3BGRL3 SIRT5 PSMG3 PGRMC2 GORAB MTR EPS15 EDC4 CTTN ARHGDIB EIF4G1 RIOK3 MCM6 GID8 PAK1IP1 LRCH2 PPP1CA NOP16 CHURC1 PTPN11 CC2D1B SPR CRADD GATD1 HADH TAF7 CIRBP LGALS3BP THYN1 EIF2A TMOD3 ACY1 C4A TAOK3 GAMT IDH3B IGFBP5 GSDME UFL1 NDUFV2 EIF1 C1orf122 PEAK1 GRHPR TSSC4 TLN1 TSR3 SRSF6 POLR2H TMED10 PITPNM1 SHFL CCDC25 SEH1L EIF2AK2 CPSF2 RPS29 DHX16 HPF1 OPA1 TRA2A FCHO2 EDN1 AKAP13 NSUN2 ALDH7A1 PCYT1A PMPCA CELF2 MRPS27 HHIP GSK3B NBN GSTM2 SMARCA2 CHMP6 CRK ACACA PSMB5 RPL24 SLC25A6 MTA2 CAPRIN1 PGM2L1 ACIN1 SFXN1 GIPC1 PIR RTRAF NMI PRSS3 IGF2BP1 ARSB FLNC ATAD3A TSN MED18 EXOSC1 ARF6 RCC2 PPCS CPPED1 BPHL RBPMS TOM1 HNRNPLL DNM3 LUM GDF15 IFT20 DPYSL2 GLYR1 TPMT AP4S1 RPL6 ANKRD40 SNCG TPM3 FH MRPL10 RPS24 ASPH DNAJC2 STK38L PPAT RPL23 THUMPD3 NDUFS8 IGF2BP3 SMAP2 SERPINF1 TFCP2 LCMT1 NQO1 PRPF31 GOT2 FNTB SPTLC1 ALDH6A1 NDUFS5 PLEC STAB1 UPF1 GGA3 WDR55 DPF2 G3BP1 VWA8 HDGFL2 TCF12 MICALL2 APOC3 MPZL2 UBXN7 WDR4 ESF1 DLAT C12orf57 PSMC3 HNRNPH2 RRS1 PDCD5 NLE1 PRPS2 NDUFAF2 PAFAH1B2 FNBP1 VPS45 MAP7D3 SORBS2 PXN KANK1 NUP50 EML2 EXOSC2 HSPA4L NDUFA13 MRM1 RPL10A DDX46 NECTIN2 ADNP HARS1 PRG4 EEF1E1 ALDH16A1 TMEM70 SON NOLC1 PHF5A MRPS30 EWSR1 GSN UROD EBNA1BP2 ECI2 AFG2B NUCB1 BCAS2 ATXN1L SP100 TTC1 POFUT4 SH3RF1 RPS26 UQCRC1 SNRPD2 SRXN1 PEA15 MED21 NUDT1 RHOC FTO NUP98 RNF2 CLPB RUFY3 RSF1 CAP1 NDUFAF7 PLEKHA1 SNCA GLS PHB1 ATXN2 TATDN3 AHCY MRPL38 ASAP2 ERI1 RBBP4 DST PNPLA6 PTPN1 AARSD1 GLRX5 ARPC1B EDIL3 CBX5 ACSS2 NDUFA12 OGN RBCK1 UACA MRPL46 UBE2V2 BLVRB HDGF HSPG2 PDE12 DHODH AGAP3 TATDN1 PSMA3 UBE2H SERPINA10 OLA1 GALK1 STAT5B NDUFS6 GALM MCM3 PM20D2 MAP2K1 PMM2 NXF1 COX5B SCO2 CSTB PRPSAP2 NONO PFAS HNRNPH1 PPA1 PSTPIP2 THOC6 PALLD MDC1 RCN2 DYNLT3 HYOU1 PGAM1 MRPL27 CFI HSPA4 WASL WASF1 MRPL53 GUSB OSBPL9 GIMAP4 TMSB4X EFHD2 TOP1 PFDN4 SPCS3 PABPC1 CRYL1 OTUD6B NOP53 OCIAD2 COG6 SH3PXD2B DYNC1H1 SLC7A6OS MACROD1 RNH1 XRN2 CD44 CAV1 COX4I1 CAVIN3 PPP1R3D PITPNA RAD23B SF3B1 PQBP1 GPI COL2A1 C3 NXN ZCCHC8 DHRS11 FAM114A1 ZFYVE19 RBMX POSTN PTPRF SRRM1 KPNA4 PYGO2 IRF2BPL ZNF346 SART1 CD58 SMAD2 MIA3 RANBP10 MCAT NUDCD1 COPE H1-10 PICALM BKGD ACTR3 TTC4 PRRC2A NADK2 HAGH MBD3 VCAN AK3 COL5A1 RPL22 SERPINB8 PHLDA1 HAT1 SMARCB1 DDX39B ARF4 NRAS NMT1 ERP29 NPM3 ENAH MYO1C ROCK2 MRPS17 TAB2 MED10 GGPS1 PRPS1 CNPY4 SERPINH1 SRSF5 DCBLD2 FOXK2 FOXO1 TUBB6 VWF PEBP1 FXR2 DIS3 DYNC1I2 NIFK HS1BP3 GPS1 RPL29 NUDT16L1 MIX23 PTBP1 HSF1 PHGDH PCBD1 EEF1D NDUFA5 PSME2 TUBB4A COL3A1 TGFB1I1 ABI2 SULT1A1 LMAN1 CORO1B NUP133 CASP10 NCBP3 PYCR1 OXCT1 SELENOO RPL21 TXLNG CPSF4 SUMF2 PFDN6 PPP4C SMTN PDCD6IP LMO7 SEPTIN2 ITSN1 RASIP1 AKAP9 CSTF2T ATP5F1B PAF1 PTPRB BSG MRPS11 CSTF3 RBM12 ESD WDR26 PFKP SERPIND1 PSPC1 ARHGEF12 HADHA ACOX1 TFG ACTR1B ABLIM1 SEC23IP ASH2L SUPT6H MSRB3 TTC5 ENSA SMCHD1 DNPEP OGT VAPB LSM12 STK4 SDF4 CFDP1 ACTN4 DDB2 ISCA2 PLCG1 ACOT1 HNRNPM SPTAN1 PRKAR2A GTF3C2 WIPF1 LTBP1 MARCKSL1 TRIM44 XRCC1 TOE1 DGKA LGALS1 WDR54 PAICS TMPO SZRD1 ALDH3A2 ENO2 UBA2 ANXA11 REXO2 LTBP4 TLE5 IFT54 F2 HDHD3 RPS27L ITGB1 FUBP3 GRB10 NFYB RABEPK ARHGAP12 P4HA2 NCOR2 CDKN1A SDHA AK4 PDPR ILK CDC42BPA GTF2E1 PAAF1 PCYT2 KCMF1 RPS4Y1 SEC13 FIS1 EIF4G3 PRRC1 P3H4 VAPA URI1 GPD1L RAB7A NDUFA3 ACADM TIMM10B GORASP2 HPRT1 RNF114 WIPI2 LRSAM1 PSMD10 ABI1 DYSF PPT2 FAM3C SUGT1 LUZP1 NDUFA10 RMDN3 ACAA2 HSPBP1 CUL4B GNL2 OTULIN CCDC9B PRXL2A TMED4 LIMS2 RMDN1 UBE2Z ASPSCR1 TIMM13 ACTR6 GYS1 FYTTD1 DPP3 DCXR CALD1 DDX21 EXOC1 EPN1 SMARCA4 CSNK2B NIF3L1 ITPK1 LZIC MYH9 NAV1 A2M RPS2 SCYL1 BLVRA NASP DDX17 SURF6 CLIP2 ATIC PSMD9 TRAP1 RPS18 CTNNB1 STEEP1 KIF1C RAB14 MAP1B KRT5 PTPN12 CRELD2 ZC3H7B ARRDC1 KCTD12 PIP4K2C EIF1B RCN1 RBM8A NDUFS2 NPEPL1 UBXN1 NUDT19 EIF3E LAP3 LACTB TP53BP1 IFT74 MRPS18C HSD17B8 ARG1 GGACT SCRIB PPM1F USP8 ERLIN2 ARHGAP17 MRM3 SORD MOGS BAX SEPTIN6 VPS28 NAGLU ACO1 PANK4 HINT3 ALDOA CORO7 NOSIP RTN4 CAB39 ACADVL RNF181 WARS1 IDH3G UBE2V1 NOL10 COL8A1 ELAC2 PTPMT1 SEPTIN9 NUDT21 MAPRE2 GTPBP1 LSM2 GMDS C8orf82 CRIP2 PEX14 STIM1 SIPA1 SERBP1 CD151 CTSD RPL19 GC DERPC HMGB2 SEC16A TIMP1 NUCB2 ISG20 HNRNPAB CRLF3 EIF4E2 HMGB1 MYEF2 VBP1 PCNP ME2 UQCC2 INPP5F ATP6AP1 C9 GMPS LOXL2 MICAL3 PPWD1 PCBP1 THOP1 MT2A TXLNA PAPSS2 DNTTIP1 TP53RK SPAST PHLDB1 YWHAH CISD1 SAMHD1 RRAS PALM2AKAP2 PABPC4 NDUFB9 ATP5F1D SRSF9 PDCD10 JAK1 KRT18 DDX47 PMPCB SCLY GOSR2 WDR37 RBM25 GOLGA4 PSME3 ANP32B CTSZ ARFGAP2 TMEM11 PDP1 TXNRD1 EPS8 MAP4K4 GGH ATXN7L3B MED25 DARS2 LRRFIP1 PDLIM3 TIMP2 MRPS26 STK24 DCP1A ZC3H14 YAP1 LYRM7 TRIM28 SPPL2A LTF GCC1 PEX19 SPATS2 ALB S100A11 NAP1L1 NOVA2 HNRNPH3 TKT CTPS2 CNOT12 DNMBP LPP PSMB8 RPL37A PPP1CC FNBP1L APOB DNAJC7 NDUFC2 USP5 NDUFB7 KLC2 ALDH1A3 GDI2 NPC2 CRAT SNRNP200 LMNB1 HCFC1 HMG20A VPS33A TXNDC9 AGK TOP2B EIF3K SPC25 RPL36 CNOT4 DOCK9 THBS1 DPYSL4 GAK MGP SRP14 MYL6B HMGA1 SEC31A TTLL12 UBA1 ADK SF3A3 RPL4 KIAA1191 XRN1 ANXA5 ITIH1 NFU1 PRKCSH ADGRL4 AMDHD2 NDUFS4 CHMP7 ICAM1 PPP1R13L EFEMP1 CSNK2A1 TJP2 USP47 ASF1A DDX24 CNBP DTX3L DNM2 CD55 NDUFAB1 SMS GTF2F1 COMP NDUFV1 HSPA5 TRIM47 EMG1 RBM19 MRPS18B PLCB3 KIF13B MXRA7 PPP2R1A GTF2I TBL2 GLIPR2 LYPLA1 QTRT1 RBBP6 ANXA6 PUDP SRR CDKN2AIP GARS1 PLS3 NOL7 F5 TRIM32 PLIN3 SMARCE1 BRD3 TXNDC5 NOL4L RRM1 STOM USP7 KTN1 ASL EIF4EBP1 TMSB10 DCPH1 ARHGEF18 ITPA LAMB2 NEDD1 ATP5PB DHX15 CBR3 NTMT1 ATP6AP2 RPL38 SORBS3 MTREX RPP38 GPATCH4 PTGR3 CPNE7 IQGAP1 SUCLG1 ABLIM3 HSPA2 FLNA PFN2 SHOC2 TPM2 KANK3 GPSM1 UFM1 COMMD8 POGLUT1 ARFIP2 CLINT1 CDC42EP3 DDHD2 S100A16 IGFBP2 NSF SMC3 BRK1 ADAM10 ABHD14B RPL5 ACYP1 RPL32 SNX5 PRPF8 CRYAB TGFB1 CETN2 NUDCD3 HTATSF1 ARHGEF17 MRI1 ADD1 PNISR MFAP1 C19orf25 CTSL UNC119B TPM4 SCP2 SULT1E1 C8orf33 PARP1 EXOSC6 RPS23 RGS10 SPRYD7 EPRS1 H1-0 AP2A2 CNN3 PLA2G2D RPS14 FARSA NRBF2 ILKAP PDGFB TPRKB TBCA BUD31 RPL13A FAM50A PSMA1 NAMPT MYG1 CCDC6 COL6A3 SMYD5 NUMA1 DAPK1 NAA15 IGF2BP2 PDLIM5 ATP6V1A SHMT1 BCAS3 MICU1 OTUD7B COTL1 SERPINC1 HNRNPDL EXOSC3 OTUD4 KSR1 RPL27 TRIM3 COL10A1 UAP1L1 UQCRB PPP3CC MZT1 RANGRF NSMCE4A STAT1 F9 DNAJB4 BCAR3 YWHAQ NPM1 AKT1 LRRC57 TYMP COPZ1 MCM4 HNRNPF DNAJC19 CERCAM PPIH TNPO1 UBA3 NMRAL1 NDUFB4 CD2BP2 USO1 SNRPB2 ARL2 GPHN AK2 HNRNPA1 RIPOR1 PSME3IP1 NLN CFL1 PHF14 CDC73 DYNLRB1 RPS19 PZP SPATS2L RHOT2 NUFIP2 SRSF10 ATP6V0D1 MRPS9 NDUFS1 CLIP1 RANBP1 CHMP2A MZT2B ANKHD1 UTP18 FLOT1 CCT7 INPP1 ATP6V1F WRAP53 RIDA PUF60 PLCH1 NUDT5 TIA1 PIN4 GOLGA2 AIFM1 PXDN MTX2 DDX18 LSM1 RANGAP1 ATG4A ARHGEF1 PYCR3 MMP14 ADAR XIAP UGP2 SEC24D PPP2CB RRP1B TUBB1 TXN DOHH CLEC3B TCEA1 STOML2 TES DCTN3 PRDX5 BORCS5 PITPNB SET TMTC3 DAP3 RAB5A NOTCH2 LAMB1 GNL3 TOMM70 CAST GSPT2 HMGCS1 CHMP3 MECR DIS3L2 TOM1L1 TANK BASP1 LEO1 ADI1 SCRN2 FUS BZW2 SIAE PPP1R10 MMP2 DEK ERAL1 GNB2 NT5E CAPZA2 RO60 NAT9 KIAA1671 UBASH3B RAB11FIP5 LAMA5 PCNA XRCC4 IKBKG SRP72 MRPS12 ISOC2 PSMC1 RPAP3 MPDZ JPT1 KLC1 ALYREF APOM POP1 WDR6 ABCF3 GSTK1 MAP4 PDF FIP1L1 ST13 RBFOX2 PLCD1 RPL13 HMGB3 ARCN1 UGDH LAMC1 DUT RFK PRKCA NOB1 CCT3 UTRN SCAF11 BCLAF1 NELFE IWS1 FSTL1 TSC22D4 SLC25A10 SRPX2 LSM3 ANKRD17 C11orf98 VCPIP1 RELCH TGFB2 CKM B4GALT1 FAM120A TFRC BMX PDLIM2 NEK9 CBFB EIF1AX UBE2O LONP1 TEK ARIH2 MCCC1 UBE2G1 MCRIP1 LSG1 FDX1 WRNIP1 G6PD RNASEH2C AARS2 FKBP10 PRKAR2B RAB5C SPIN1 LUC7L3 IGF2R HTRA1 IL33R MATR3 EIF2B4 MPRIP CD59 IFT27 ESM1 PRKRA ATG3 CORO1C NUDCD2 PAIP1 CDH2 F10 RPS6KB1 ANKZF1 NCOR1 MFGE8 CENPB COMMD9 BIN3 KIF2A CAPNS1 RBM17 SLC25A22 RBP4 SSBP1 NSDHL GUK1 NAA10 PCCA NDRG4 PPP2R1B FGF2 TWF1 MRPL48 SF3A2 CASP8 WDR1 NDRG1 UBQLN4 PUM3 CC2D1A NSA2 ACTN1 CCDC50 GPKOW TNRC6B SF3A1 MCFD2 CCT5 PPP1R37 CCN1 GNA13 CMC1 SMN1 PPM1G SLX9 SYNCRIP MYO6 ATP5MF CCDC86 FAM177A1 F11R POTEI SLC25A13 SNRPD3 MACROH2A1 CRYZ GGCT TMEM263 APEX1 CDKN2A FAM91A1 ATP5ME BORCS7 RPS15A ERAP1 DYNLL1 HBA2 AKR1E2 WBP11 EXOG S100A6 SNX9 BTF3 EMC8 NDUFAF5 COX11 PPIA FCHSD2 DERA EPB41L2 LAMA4 RRBP1 RPL7 MRPL49 NPTN CCAR2 RFLNB RBM3 BLOC1S1 WDR20 CRKL RPA1 HUWE1 CLEC11A SNX3 C7 UBE2R2 PIP5K1C CBX1 MAPKAP1 CSE1L ASMTL CKAP4 IGBP1 CROCC ALCAM OS9 DCTD CTHRC1 PLEKHF2 RPL15 FLNB COL18A1 NHP2 COX20 EEF1B2 COL1A1 CDR2 PTPA PNPO TRIP4 SNRPA1 RPS4X ATP5F1C AFAP1 FXN GCAT PITRM1 NEDD8 FKBP8 NUMBL AGRN NUP35 NDE1 ANXA2 TIMM50 OCIAD1 NIT1 RILPL1 HNRNPD SDSL ITGB3 L3MBTL3 ZC3H15 FRMD8 NVL CPT2 ZC3HAV1 FAM76B ATP5PF TOMM20 ADSS2 PPIC RPL22L1 EEF2 FBLN1 PPT1 EXOSC4 MAP1S ARIH1 PLBD2 PTRH1 ALDH1A1 BLOC1S4 POLR2E KCTD5 POLE3 NXT1 LAMP1 LSM8 AVL9 MEA1 ZFR KYAT1 RPL35 WNK1 TSC22D1 SRP9 ACSL4 CBR1 TSEN15 OSBPL3 LTBP2 UBA6 ANGPTL4 RPL31 LXN IFI16 CAPN1 RCN3 FAF1 ARL8B SERPINA7 SPART C15orf40 STK3 PGM1 FXR1 EEF1G GOT1 TIMP3 ZNRD2 KYAT3 PRSS23 ERI3 SUPT16H WASF2 TPRG1L ROCK1 FGB PELO ABI3BP PALMD PAXX API5 ACO2 FNTA PUM1 SELENOM PAWR SPTLC2 STRAP SRPRA MOCS2 RIN2 PLEK2 SLC25A12 COL4A1 SPOUT1 VPS37B PCM1 MRPS10 TIE1 GART CUL5 LRRC59 LGMN HIP1R RPS27 MPG FARSB DMAC2 PHPT1 PPIG FGG RABGGTA VAT1 POLR3D EIF6 H2AC21 GCLM UBAP2L OSTF1 PFKM CCS PBXIP1 SEPTIN5 HEMK2 SNAP29 APBB2 PUS1 ARHGAP35 NFKB2 PTGES2 DUSP3 SRRM2 NOP58 NAP1L4 CFH ALDH18A1 ALDH2 FBXO22 DDX5 EPHA2 ARFRP1 CTSC STXBP3 DNAJC21 TSLIG3A LYAR QDPR RPS6 GSPT1 CHORDC1 SNW1 LAMP2 POLR2B MAPK11 RPS8 RNPS1 ECD RAD50 AFM P3H1 SND1 ZNF598 TCERG1 FAU ETFDH MTHFD1L ARHGAP21 PDIA3 MRPS25 GABARAPL2 KRI1 CDC42BPB UBL4A NIPSNAP2 EDF1 PPIL3 GABPA PACSIN3 PLAA GOLIM4 CTDP1 ABR ADAM17 RTL8C MRPS35 STK25 SEPHS1 MSH2 PPOX SLFN5 PRMT5 MYDGF HNRNPUL1 ZCCHC3 NAXE POLR1D MNAT1 P3H2 RAVER1 HSPA9 PFDN5 RAB3A ZMAT2 TIMM22 RPS10 NARS1 COX6C SCRN3 WDR33 HGS HMGA2 COA6 DKC1 CCDC93 FECH PSME1 MAGED2 PGK1 FNBP4 ABCE1 COPB2 EPS15L1 ANGPTL3 KHDRBS3 HOOK3 PHLDB2 NUP88 COX6B1 ARHGEF10 VPS4A SNX4 DYNLT1 GALK2 AFG2A SNX18 SPECC1L MAPRE1 SERPINF2 TMED8 FERMT3 MKRN2 ABHD11 NCAM1 SHROOM4 NCK2 GPX1 ATP5MK KIAA1143 EIF2B3 SMC1A TNRC6A RALY COPG1 WASHC2A GAR1 GNB1 NUCLEOLIN RPE NIPSNAP1 HNRNPC ARMC1 WDR13 CCM2 RPS12 WDR47 SUPT4H1 NDUFAF3 UBFD1 RBX1 RPL8 SRSF7 LLGL1 UCHL1 PVR DLST LYPLAL1 EMC7 CDK5RAP3 SNX27 RAI14 NDUFS7 MYH10 COPA CYCS ERLEC1 TIAL1 HBS1L EXOC7 AKAP10 ICOSLG CKB H3-7 SEC23B ARPC1A ARMCX3 COL1A2 DSTN HSD17B4 SFXN3 PSMB6 CDC123 CTPS1 EIF5B FGD4 PDCL FRG1 EIF4A2 NF2 PSMB7 NEK7 CARD11 ZFAND1 NTAN1 IRF2BP2 PPIB ARFGAP3 LANCL1 HACL2 ENG SPEN QRICH1 ATP6V1B2 POLR2A SH3BGRL PLOD2 GFM2 MRPL40 WWC3 ALDOB PSMA7 ZMIZ1 CNP CCDC22 PCCB XPNPEP3 FMR1 MTHFD1 CYB5R3 PDE4DIP EML3 MAGOHB ATP6V1G1 PARK7 PFDN1 MACF1 SMPD1 PON2 CIAO1 DDX3X BCAR1 KPNA3 VTA1 SOD2 IFI35 PPP1R18 DIABLO CDK17 AFP COL5A2 RIPK2 HECTD3 CPSF7 UQCRFS1 BZW1 ATXN2L KIF13A SVIP PAK4 RPL23A SH3KBP1 FKBP4 PPP1R21 WASHC3 FKBP2 CHCHD3 EHD2 DCTN6 ERH ZMYND8 SCAF8 XRCC5 ZMAT3 RNF7 MED15 TOR1AIP1 FDXR VPS11 UBE2A NUBPL CNOT6L MRGBP HSPA8 NDUFA6 ZFTRAF1 PLXNB2 CTNNBL1 NECAP1 SSR1 TIMM9 SEPTIN7 LGALS8 MCM7 UTP4 UBE2Q1 DRG1 ANP32A TARDBP DDT LRRC47 DPP4 HLA-A PSAP AGFG1 KRT14 PAFAH1B1 PAM16 RAB18 PIP4K2B LIMS1 EXOSC10 PRPF40A ACAD8 MRPL37 CDC37 FEN1 PMM1 FNDC3B STAU1 HEBP2 GDI1 PSMD7 ACP2 NEXN KTI12 H6PD SREK1 LAMTOR2 ANAPC7 CPNE2 AASS FABP5 ITGA2 LRCH3 RBM28 ADRM1 JUN HDHD2 CCND1 ITIH3

Column: mmc4.xlsx-EC2366vsEC3118_Enrich_proteins-Tag
Genes (2026): TIMM22 DYSF USP15 LAMA4 SHOC2 UBE2R2 JUN OLA1 ZFAND3 PRRC2A HYI LDAH XPOT SERPINA10 MRTFB CNPY4 GATD1 DNAJC2 RANGRF RIMOC1 PLEC UXS1 GAMT EIF4G2 HECTD1 CAPRIN1 CASTOR2 SPC24 WDR20 RNF181 EIF2S3 RCN3 PRKCH INPP1 NOS3 NKRF UBE2G2 TRIP11 USP39 SNCG TJP2 ITGB1 COX19 VPS33B TRAP1 RPS27L ABI3BP WDR43 EIF4B ABI2 MLST8 UBAP1 FBL SKP1 POSTN ARL2BP FGD4 SMS IPO7 CKAP4 ATP1B1 UVRAG RIPOR1 LUC7L3 KCMF1 NUP85 JAK1 NDUFA13 PIGK UBE2V2 SULT1A1 LYPLAL1 RPS27 KIAA1549L APOL2 GMPPA DDX47 FGG VPS4A POLD2 STAU1 TTL IL33R LDLRAP1 AFG2B ITGA2 PLOD2 YPEL5 STAB1 COMMD2 NHSL2 ATP6V1B2 AP3D1 KCTD5 NHP2 DDX46 FIP1L1 POLR2B ARL8B TPRKB CAPNS1 ERC1 PAIP1 DYNC1H1 LARP1 UPF1 PPP4C FBXO22 CDC23 RTF1 RCC2 HCFC1 STRN RTL8C RPL11 WIPF1 EXOC1 AARS2 IRGQ QNG1 DFFA PPP1CC GLMN F5 ABLIM3 RAB10 GPKOW EMD RSL24D1 PSMD3 GCSH GOSR2 SEPTIN11 IDH3B VCP PPP3R1 ADD3 FUCA2 RAB3GAP2 MECP2 ERLIN2 COL3A1 PPIA RBM8A ARPP19 PTPN1 UBE2Q1 INO80C ADD1 TAX1BP1 SLC4A1AP WDFY1 TMEM11 PES1 PQBP1 PPOX CETN2 DHODH CHML CCAR2 BROX INTS9 NDUFA9 RELB ITIH1 ARF1 RANGAP1 MYO6 GOLGB1 FLOT2 TXNL4A SMPDL3A SIKE1 TOE1 NAA38 MSH6 GPS1 USO1 TRMT6 HK1 PSME1 FDX1 AIFM1 SMAD1 RPS6KB1 CAVIN3 FLNC DCAF5 PIK3C3 GAK TPM3 EFTUD2 PKIG COL4A1 NUP50 HGS HBS1L YRDC PRRC1 OSBPL11 TBC1D9B RNF7 MRPS17 WWC2 INF2 LSM1 SEC11A PRPSAP2 GEMIN6 NUP93 HIKESHI MRPS27 CWF19L1 RAB5A EIF2D AGAP3 PIP4K2C FLNB BRAT1 MOCS1 STOM COIL OSBPL9 TIE1 ALDH1A3 DLG1 MAIP1 TGFBRAP1 SIPA1 FHIP2A DPYSL2 DCXR GET3 NDUFS7 SRSF2 PNKP KATNAL1 WASHC3 SERPINF2 RABGGTA QRICH1 LSS SERBP1 BZW2 COASY NNMT DDX39B GDI2 PPP1R21 LAMC1 CGNL1 NONO DDX3Y UBA1 DNPEP SLC35A4 IL6ST PSMD6 PSMB9 ATP5PF CTSF MAN2C1 NDC80 NAP1L1 TMED4 GSDMD APIP LSM7 ATF2 IGF2BP2 INPP5K AHNAK RAP2B DIDO1 GLT8D1 HNRNPA1 DDX42 EIF4A1 CDC16 MFN2 CNOT3 CPNE2 CHMP4B MRPL50 VARS1 PMPCB CHMP1B ITCH RPL32 TIPE3 DGCR8 NOSIP BOLA2 CHMP1A KIF1C PLCG1 TECPR1 OTULIN NUP133 PCM1 NAA15 UBA3 DRG2 TRIM22 ITPKC TFPI COMMD3 FBLN1 INO80E ZWILCH CHMP7 KLHL9 RIN2 MRPS18B FAM120A ALDH4A1 PSMB7 EIF3L GFM2 CTSD ARL1 RPS7 H3-7 ELMO2 POLR1D ISG20 PCK2 UGP2 FILIP1L AFAP1 C1orf35 TFPT EIF4EBP1 HYCC1 CHCHD3 USHBP1 PHF6 RBBP9 WASF3 CTU2 LAMB1 RPS29 KCTD9 SLC4A7 COG1 CCDC43 ARHGEF12 ITSN1 USP7 NMRAL1 TMEM70 CKM PPFIA1 PLP2 NAMPT CSNK2A1 NOAZFP PRSS3 ACE GNL2 NUDT16L1 SHPK ITFG1 FNBP1L WWC3 BASP1 H2AC21 EHD2 GNB2 CLIP2 FCHO2 MRPL16 USP10 GLS TXN PABPC1 REXO2 MICOS13 NUP88 DDX1 RPL23 ACTL6A ERGIC1 EPRS1 RNF146 NOL7 SCRN2 ABHD14B COL1A2 CD99L2 DDB1 HSD17B8 CDR2L MRPS10 WAPL PTPN11 GADD45GIP1 GNB4 HADHB KLC2 CMC2 UGGT1 PSMB4 PELO GPHN ARIH1 CDKN2A DCTN6 TTC1 CLEC11A PLIN3 RNASEH2A SRP14 COMP NUDT11 GABPB1 GALT PYCR2 FSD1 INTS13 CC2D1B GMPR RPE MICAL1 VGLL4 AP2A1 NUDT14 CNOT1 CMAS JCAD KPNB1 SMTN EIF2B1 MRPS30 SRGAP2 IGFBP3 EIF1AY MTDH ATG4A ATP6V1H AP2B1 SUN2 NUMA1 GOLIM4 TMF1 USP5 MPHOSPH8 EIF4G3 NFKB2 NPM1 WDR6 SPTLC2 PRPF6 METTL26 STXBP2 CDH11 CAD SEC13 IFT54 SCRIB VWF CTNND1 GNG11 HDAC6 SLC3A2 PHLDA1 SFXN3 LANCL1 PRPF8 SMAD4 PTBP1 MMUT PML REST PPHLN1 STAU2 GULP1 MRPL52 SEC31A IDH1 PRG4 TRIAP1 TFCP2 CCDC47 CORO1B BCAP31 PPP4R3A PSMD9 SSR1 CDH5 NOTCH1 GSKIP TCF12 RRAGA STX12 KPNA5 NPC2 YBX3 TAX1BP3 TIMP2 SPOUT1 SUMF2 RUFY1 SNX9 RACK1 ASPH MRC2 PECAM1 TTLL12 PDE12 EPS15 HHIP ILKAP NTMT1 OGFR RAB23 MTFR1L GOPC MTPN NOL11 CACNA2D1 TSC22D1 PXN VPS25 HSBP1 WDR54 ACTN4 SORBS2 PLD3 RNH1 GMDS TRMT61A TAF9 CNOT12 MKRN2 HLA-A LRCH2 GDF15 MRPS25 ARHGEF17 CPT2 PSMC3 WDR45 PCDH1 NVL RPA3 VPS26B GMPS ADSL SNW1 CLEC3B KIFAP3 UCK2 AGFG2 LSM4 MRM1 ABHD10 WBP11 ANGPTL4 ZC3HAV1L SERPINC1 ATXN2 PCBP1 CD59 NME7 RILPL1 PVR PPTC7 NSFL1C CUL2 RAD50 ARNT IGFBP7 COX5B RHOA DVL3 ATL3 AFG3L2 NAPG CPD PABPC4 NANS WDR11 SLFN5 SCAF11 MGME1 ST13 LENG8 TUBB4B ALCAM ATF7 POP1 MICAL3 EXOC3 ARHGEF10 ACACA KTI12 CDC26 MLIP RBM4B NUDT5 CUTC PARP4 STAT6 GATAD1 UQCRC1 SNRPD3 VPS51 VTA1 TNPO3 TRIO CNOT10 SCCPDH GFPT1 ENG PRKAR2B SSR3 CDC73 ARHGAP22 SKIC2 PEAK1 CTR9 SSBP1 RRP8 ADGRL2 RAP1B NPLOC4 MPDZ MT-CO2 OSGEP ROCK2 GTF2F1 SRSF6 TMSB4X COX17 RNPS1 ANP32B PAK4 VPS11 GBA2 FKBP2 SREK1 CPSF1 CCDC9B TSN ITGB3 GID8 ME2 LXN AFM FASTKD4 EEF1B2 UBE2G1 ARFGAP3 TASOR EIF4A2 ESYT1 NUP43 MTREX WDR36 MMP1 PIK3R3 SF3B3 PPL NEXN SYNCRIP NGLY1 PMPCA MAGED1 RAB11B SRP54 SSB PLBD2 ADAM10 TPBG RBM17 UHRF2 TNFRSF10B MRPL10 RNMT LTA4H CCNDBP1 EXOSC6 LMAN1 HMGB3 MSN TSLIG3A POLR2D CTDP1 IPO5 EIF3E ZC3HAV1 PRMT3 DMAC2 RAB7A NEDD4 HMGB1 ABR NEDD1 NCLN GRB10 PSME3 SCRN3 MED11 DARS2 ATP6V1F ITIH3 GRK2 CDK2AP1 OGT ASH2L NEK9 CAST TGFB1 LGALS1 HAUS7 CSNK2B LIN7C FERMT2 GALM PGM1 APMAP HMGA2 GNA13 HPCAL1 TIA1 JAG1 SRP19 SRM LTBP2 SIRAL1 PPP2CB POR AP1B1 MEMO1 ETFDH DNAAF2 PWP1 ATP6V1D MEPCE VCAN GTF3C3 PRMT5 PCCA WRAP53 PIK3R1 SUPT16H TRIM32 SEC24D CORO1C BCKDK PAXIP1 COMMD4 HAGH PGAM1 ZMYND8 ERVK3-1 RPN2 UNC45A HDHD3 TBC1D23 TRAPPC6A APPL2 MYO1E DAP3 VPS16 HEATR3 FAM114A1 LOX PDCD2L ELMO1 PIGT CCDC51 CRLF3 COL4A2 TGFB2 HNRNPC POLR2J VHL TP53BP1 FKBP3 PSIP1 UFD1 NAT9 CRIP2 ITM2B ABCF1 XIAP FAM53C DUS2 EMC1 CAVIN2 EVI5 HUWE1 DNTTIP1 AAAS MTHFD1 GORASP2 ANGPTL3 DOCK9 NUCB2 ARHGAP12 CAMK2G PRKAR2A MTMR6 S100A6 COA6 MRPS31 SEPTIN7 COL1A1 ABCE1 COMMD6 ROCK1 FMNL3 AK3 IGF2R TCIRG1 SMARCAD1 PTK2 ZNF185 ENAH ATP1B3 PAPOLA EIF6 EXOSC9 ESD STARD4 MAP2K1 SUPT4H1 TMX1 LYRM7 SHTN1 CSTB ID3 PRMT1 VTN NDUFA12 WDR4 RGS3 TBC1D22A CCDC186 TBCD TIMM9 PCBP2 TRIM26 CASP8 LMAN2 NRBP1 SND1 ACTR5 VPS53 HYPK APPL1 PAICS PPP2R2A ZMAT3 LIMS2 CUL3 TXN2 RSF1 MPZL2 C9 OGFOD1 MAGOHB STAT3 LGALS3 YTHDF1 RBBP6 RABGAP1L ISYNA1 TCEA1 SUFU ELP5 PITRM1 ANKRD10 DMAP1 SAP18 KIF13B DNLZ SHARPIN DHRS11 TOR1B AGRN RHOB KLHL5 NDRG3 CAND1 MSMP NOTCH2 WRNIP1 NOLC1 ITGB5 MRPS11 STXBP3 APBB2 RPRD2 RPP30 MAP7D1 EXOSC4 BTD UNC119B SURF4 SETD7 NME1 SIAE PTPRE SEPTIN6 AKAP9 TRIM25 ABLIM1 CD44 CLIP1 EIF3D THEM4 TFDP2 IDE SF3A3 LTF SEC14L2 RAB3IP DYNLRB1 PPP1R37 NDUFAF8 GSK3B SPAST CDC42BPB USP47 PFDN1 MRPL11 NUFIP2 TYMP MATR3 C19orf25 ASCC2 NHERF2 DUT F2 ANKRD50 CRKL TSLIG2 TPK1 SF3A2 LRRFIP1 LTBP1 GSN SLU7 SF3B1 IKBKG PDP1 SMARCC1 DENND4C SDF4 PAAF1 RNF25 MED29 KANK1 CDC40 HSPA14 FABP4 EXOSC2 IRF2BPL POGZ KIAA1143 WDR47 ALDH2 HNRNPM UQCRB C1orf50 AKR1E2 CGGBP1 CYCS MPHOSPH6 RMND5A METTL13 POLR3K RBFOX2 THYN1 NPM3 FIS1 EED TUBB1 GLMP HAX1 CARM1 TAF10 UBASH3B UBQLN4 MTIF2 MFF ETHE1 MFGE8 SENP3 TMSB10 NCKAP1 HAUS8 GNAI3 PSMD1 LAMB2 TSG101 ESM1 PPP5C SAMHD1 GTF2A2 PROCR ITGA6 MYH9 DYNLL1 MOCS3 TXNRD1 PDHX UBXN4 STK24 ZNF618 ECPAS RPS28 EXOC8 UAP1 RBBP5 ZFAND5 PTTG1IP FAM91A1 PGM3 AP1G1 PALLD PHETA2 CUL5 STX16 ZMAT2 ACSS2 STX6 DHX16 RARS1 FPGT ZNF207 MRPL13 NAE1 RNF126 NFIB TXLNG TRIM65 HMGCS1 PHF14 PBK NOP16 WDR3 ARPC3 USF1 ERAP1 FDPS TYW5 RPL17 LRRC57 USP8 AVL9 EXOC2 COQ9 PLCD1 PSMB6 PMM2 PPP1R18 PALMD MCAM ZNF629 TPM2 RNF114 ANXA6 MMP2 OPA1 XYLB PDIA3 XRN1 NUDT1 HSPG2 COPE ITPK1 RASA1 ADAR PRKD2 RHOC MAFG NT5C3B AFP FAM3C AHSG SERPINB8 RPL31 DDX39A GPSM1 PSMD2 RMDN1 RRM2B NAV1 NDUFA3 FCGRT TFG RLIG1 ALDH7A1 BUD13 E2F4 AFDN BAX ARMC1 UBE3A PLEKHF2 MAPK12 GUK1 TSPO FRY NUDT15 SPOCK1 IDH3G PITPNB EDN1 SNX27 CNDP2 CAAP1 GTPBP1 IARS2 RCN1 PSAP GSTK1 MAP1S CAPG TBCA KTN1 HMOX1 PARG COPS4 POLR2C GNAQ TMPO PGRMC2 METAP2 BDH2 WARS1 OGN MCAT ZNRD2 C7 GIT2 GFAP TMEM109 MEF2D RIOX1 TIPRL SEPTIN5 XPO7 F11R ZFAND6 GTF3C5 EMG1 MTRR NRBP2 NHEJ1 BLVRB TAGLN SSRP1 LLGL1 B2M UQCRFS1 PAXX CLU COL5A2 MCTS1 SPEN HNRNPD PTPN14 PELP1 ADGRL4 RBM15 GPX8 PPM1A ANXA2 GCN1 LRCH3 GNA11 PDE4DIP KLHL22 PPA2 FTO KYAT3 ACSL4 RAB14 CDC27 MAPRE3 SPECC1L PHC2 UTP4 SLBP ATXN2L HAT1 SCP2 SPATS2 CHCHD2 NDUFB1 ALDH6A1 RALY HEBP1 ZC3H7B NCBP2 NIPSNAP3A CSE1L PTPRM SRXN1 CCDC25 VAPA MFN1 RBMXL1 PGGHG IRF2BP2 PEX19 UACA TWF1 LSM3 TXNDC9 DDB2 HAUS3 CHMP5 MIX23 TMEM263 UBL7 CFH MSRA MDC1 AKAP13 AGL SSU72 TOR1AIP1 FLAD1 SASH1 SMC1A GIMAP8 HINT1 HIP1R FKBP15 KDM4A VAT1 ABI1 PMM1 RABIF FARS2 TAOK1 GLIPR2 CHD4 TMED8 THOC7 GNAI2 ZNF800 ATP1A1 ATP5F1B NCAM1 EMC8 SNRK PAM16 EPB41L2 KCTD17 ERI1 HPDL FTL CKB MAPRE2 MYG1 PIK3R4 ATP5MK ACTR1B OTUD4 ABCF2 HMGN5 EEF1AKMT1 GYS1 MCM3 TRNAU1AP APOB ATF7IP PPA1 C4A NDUFA6 CMC1 KIF13A MYH10 HACL1 PIK3C2A COPA STAT1 FOXC1 HTRA2 GOLGA4 ARL2 KIF2A ICAM2 IFT74 ACBD6 P4HA2 ARHGEF7 PNPLA6 TUBB TMEM167A BMX HSF1 JPT1 KRT18 THBS1 BCAS3 FKBP10 PPP3CC MAPK14 CCDC97 ATXN10 ISG15 HNRNPDL LAMP2 USP19 LAP3 CBFB CFAP36 HDAC1 NECTIN2 CLPX COMMD10 OXCT1 XRCC1 HSPA4 HNRNPF QARS1 NADK2 WASF1 ARIH2 SQOR GLG1 IFT27 LAMA5 HSPA2 CHMP2A SMN1 MXRA7 NAA10 SLX9 USP13 TMED9 NDUFA11 CHFR TRIM47 EXOC6B WDR18 BAG3 GOLM1 PRDX1 TTC5 PSMG3 COX5A PDCD4 MRPL48 SSNA1 CPNE7 COX20 HDAC3 TIMCC RPL29 ICAM1 SPRYD4 PPP2R2D PUF60 DHX36 MACROD1 PRKACB NFATC1 ANKRD52 HACL2 PPIE ADAM17 NOP9 LGALSL DCTPP1 ANKHD1 RFXAP GARS1 TTC9C HNRNPH1 MBD3 LOXL2 CYB5R3 SRSF4 VPS33A GFER SNX3 TCERG1 CLEC16A RBMX CRADD P4HTM ERAP2 HADH AAGAB DNMBP SHROOM4 GGCT GUSB LENG1 S100A10 TRIM27 KYAT1 VPS26A LPXN SUPT6H TUBGCP2 DNAJC19 RBP4 CARS1 SEPTIN9 DPP8 RUFY3 CD93 RPL13 WDR75 ARHGAP17 ELOC BAG4 PPP1R13L CYFIP1 MAPRE1 DOHH SERPINA7 FNDC3B COPB1 EXOSC10 LIMCH1 GAR1 GC NDUFAF2 DDOST GOLGA2 STAT5B HGH1 NDUFS8 NSRP1 SMARCA2 ERO1A VPS39 XRCC6 THOC6 MTHFD1L CAP1 TCF25 HMGB2 THOP1 FEN1 BCAR1 SMYD5 CBLL1 DYNLT3 PLXNB2 EIF3J VIM ELAC2 FKBP14 PRKCSH SPRYD7 UBE2A TIMM13 MAPK1 DBNDD1 MAGED2 EBNA1BP2 SLC25A3 CRAT CTSC RFLNA KPNA1 ZC3H14 TACC1 TRPT1 RBM33 DDHD2 UGDH IST1 ECD SNX2 TAB2 KLHDC4 ATP6V1E1 KIF1B RPL8 CTSZ B4GALT1 DCPH1 STRN4 HBA1 PPP1CA KRT5 ATP6V1G1 F9 UBN1 ALYREF NCBP3 FLII ATP5PO POGLUT2 AGFG1 RPS21 RAB18 CPSF3 NUDCD2 RPS4Y1 DAB2IP PUS1 EXOSC5 TMED10 CLASP1 NUCKS1 ACAD9 ITPRID2 KDR MIOS TPRG1L A2M MKRN1 NLE1 RING1 RBM27 PODXL FABP5 TTC4 ERH MAP4 XPO1 HINT3 MYDGF TPI1 IMP4 SNRPB2 MRPL46 MTMR9 HMG20A UTP15 PDLIM7 PLEKHA1 NDUFA7 SNRPD2 NUBP1 PPIH SIRT3 STK25 HPS6 UAP1L1 RPS16 IDUA VPS13C PLA2G2D GIMAP6 EPN2 LSM12 BLVRA PPCS PARK7 FAM120B PDLIM5 NAA20 SNTB2 SPART CDH13 PSME2 FAM76B NAAA EIF5B SLMAP SNX30 M6PR DDT AKT1 CENPB FAM177A1 RIDA RABEP2 SLC25A24 MAP2 TMA16 NELFB LRRC8A SNX12 AP4S1 RAB13 XPNPEP1 ASAH1 NGDN RABGAP1 HNRNPH2 PDF PDCD6IP SNAP23 DOCK7 EEF1E1 RAB3GAP1 SUCLA2 EGLN1 ASAP2 DDX56 MAPK11 ATP5F1C EPN1 WNK1 ACTG1 ATXN7L3B B9D1 ANGPT2 HIGD2A HTATSF1 ATP6AP1 LMCD1 NCEH1 ARHGAP29 PHF23 RPL35A SNRNP200 DNM2 LZIC NCAPH CCDC174 TACC2 EHD1 MINPP1 COMMD7 GAN POLR2E SYNJ2BP GOT2 FARSB FGD5 DCBLD2 SNCA UBL5 ESS2 NKAP EFNB1 PDLIM2 GOLGA5 MRPS9 PNMA1 PRPS2 CALD1 ADRM1 WDR12 GNPDA2 CERT1 CDC42 SEC14L1 ARHGEF1 QRSL1 CCND1 RAB32 PFDN4 CYB5B ZFP36L2 KPNA3 GIMAP4 PAK1IP1 CDKN1B AP2A2 PRMT9 OSBPL6 FRMD8 CHM PFKL RPAIN HMOX2 ENOPH1 GPD1L FUBP3 DAXX SPTAN1 SDHA SOD2 CYTL1 GSTZ1 RANBP10 NRF1 NCOA7 SYNM PJA2 ARMC8 DYNC1I2 RABEPK CRYL1 MSRB3 INPPL1 C17orf75 HNRNPLL TRIP13 RAB5C WDR41 BCAT2 ANAPC7 DDRGK1 OGA RPS26 CFI SOD1 CXorf38 SMARCA4 DRAP1 NPTN APOC3 CD58 C3 FXR2 ICOSLG RRP1B SEC16A SERPINF1 TNIK DCAF10 HDHD5 CDC37 ECI2 BSG IKBIP TINAGL1 MAP3K7 PSMB10 EEF1D DOCK6 PRKACA NBN FCHSD2 AACS UBE2V1 PTRHD1 UBA6 CCDC6 PZP HSPA4L ZRANB2 ACSL1 GAPVD1 PM20D2 CYRIA TMED7 UCHL1 MAP1LC3A PHAX STK11 DCTD RABGGTB POTEI MYO1C CFL1 MTMR14 MRPS35 TNRC6A RPL30 LAMP1 ECE1 SPRYD3 CNPY2 RAB21 FARSA EIF2B2 VAV2 MTR P3H1 EHMT2 STK38L OGDH MIA3 FGF2 RIPK1 NAA30 MCC COL2A1 ATRN LAS1L TRMT1 PXDC1 RGS10 GATAD2A EFEMP1 GIPC1 MIB1 UROS GCLM ADAM15 ANPEP ARF6 UIMC1 ADGRG1 PGM2L1 FH ARB2A MCU TPM4 IGFBP2 VPS35 EDEM3 NDUFV2 WASHC2C PRCC ATP6AP2 SSR4 TOR1A COL18A1 MCCC1 CAPN1 TBL2 UBA5 CD151 HLA-C CASP10 KLC1 RPS2 EOGT GANAB CNN3 UQCRH IARS1 TRIM21 UBE2O MED17 DNTTIP2 NCDN CLEC14A AP1M1 DNAAF5 RHOT2 CCN2 IGF2BP3 BKGD NF2 FXR1 EXOSC7 WBP4 GBE1 RFXANK CASP4 DPYSL4 ANKRD17 INTS14 PROSER2 GSDME MTM1 ARAP1 ETFA SPAG9 GNB1 CDK11B THTPA SYNJ2 NQO1 NDUFAF7 PARN SESTD1 GNL3 ZCCHC10 RPL6 NDUFS5 PRPF40A MRRF DST FLNA USP9X ATP5MF VAPB IBA57 DTD1 UBA7 UBE2L3 EWSR1 PPP6R3 HSPA8 STK39 CLTC DUSP6 MSH2 PARVA RTN4 MRPL17 GSS SARS2 ELP1 PHB2 SGSH ASL PNISR RCC1 WWTR1 SNRNP27 RPS13 SLC25A22 DYNLT1 FBXO30 CTPS1 CPSF2 KIF15 EXOC5 LGALS8 NARS1 SORBS3 TARS1 CDC42BPA BGN CRK ACAP2 BCL2L1 COMMD9 SERPINB9 FKBP8 CPSF7 PANK4 PPP1R3D KIN KIFBP XRN2 UPF2 FTH1 PCBD1 EPB41L5 GYG1 CRCP PSMG2 SRPX2 GRAP TEK CANX CRTC3 AKT3 CDH2 SEL1L GNAS RPL27 EPB41L3 TBC1D13 COPG1 PFAS IGF2 CSTF2T TPM1 ARHGAP31 ACTR6 MED25 PPP4R1 RIOX2 THUMPD3 IGF2BP1 PRPF38B PKN1 MALSU1 SF3B5 SMCHD1 VBP1 NASP IPO9 ACADS MCM6 NR2C2AP GCAT FSTL1 AKR1A1 NPEPPS FMR1 CALU COL5A1 SGTB POLR2A SMARCA5 RPS18 WBP2 PACSIN3 TXNL1 COMT MCMBP ITGA5 CASP7 PON2 THOC2 PHF10 SEC23IP MAF1 SEPTIN10 NECAP1 HEMK2 SYF2 PXDN RBM19 PEBP1 LAMTOR2 NDUFB4 LRRC59 PSMA3 RPL37A PAWR RPS20 HDDC3 BTF3 ATP5ME RSU1 TMEM106B SBDS CHMP4A SEH1L PPP2CA NDUFV1 MAP7D3 EIF2B4 ATXN1L GEMIN8 LTBP4 L3MBTL3 NDUFC2 DAPK1 ARG1 CARD11 RGCC PRPS1 KANK3 CCN1 RTF2 DLST LSM6 SMARCB1 CLN5 ITPA GTF3C2 NFU1 PPAT BLMH STX4 RRAS2 STK10
